Paper: PMC5477177
Gene lists read by software from the paper's tables and supplementary files (Rummagene). Names were converted to human gene symbols, whatever the organism studied; row order is not kept.

Column: v1.xml-Table_4-Form
Genes (9): ATP5PF F10 F11 F2 F3 F5 F7 F8 F9
